Paper: PMC9297641 (part 37 of 92)
Source: Rummagene, which extracts columns of genes from supplementary tables. Genes are given as human symbols even where the study used another organism, and not in the table's order.

Column: 12920_2022_1306_MOESM3_ESM.xlsx-GO_gene_sets_used_in_the_GSEA-Unnamed_88
Caption: Additional file 3. GO and KEGG gene sets used in the GSEA
Genes (1505): PRDM9, GYPC, CTNNA1, ACVR1, LAG3, CRYBB2, EFHC2, MECP2, GLUL, COG4, IL27RA, TBK1, GAS1, ABCB4, COL7A1, TRIM61, ZFP36L2, BZW2, DHCR7, PTS, SPIRE1, EXOSC2, MAP2K7, DRD3, PSAP, NFIB, NOS3, SMARCAL1, IL26, MPZ, SIRT3, MAF, PIGB, CASC3, KIF14, TFAP4, POU5F1, AMMECR1, FOXH1, DPH3, CDY1B, BTK, FRZB, CSPP1, CALR, GM2A, CLEC3B, VPS13B, STC1, QPCTL, CCDC28B, ISCA1, GRB2, HSD17B4, NAGA, HSPB3, ELOVL1, ATRX, TRPM4, SP5, PEX7, KCND1, RIOK3, MAPKAPK2, DNAI2, DOT1L, TGFBR2, MAPT, DYNLT1, APP, SYT11, EHD2, VPS16, GRK5, SLC1A7, ACOX1, PRKCD, CDC14A, MAB21L1, PIK3R1, RPN2, NRP1, ZC3H14, ACD, TXN2, TREX1, CTCF, EFNB1, GBE1, FKBP14, PGM2, PDCD5, SATB2, HMGCS1, MTHFR, SLC35D3, ASXL2, CEP63, LCMT1, HGF, NLGN2, SEC24C, HSP90AA1, CAPZA2, TARDBP, ACAT2, TOP2A, CDKN1C, GSTO1, LTV1, MTMR2, TSPO, SIRT2, DEGS1, ABCD1, FNTB, BSCL2, KCNB1, ENPP3, TRPV4, XPA, RPH3A, EIF4G1, FBXO22, HFE, BRAF, SEMA5A, OAS1, PLCB4, SIGIRR, NARS2, PMAIP1, SS18L1, CPS1, MDK, NRG1, GGA1, FABP1, XYLT1, USP7, BIRC3, PEAR1, STXBP6, PMPCA, P2RY11, SOX18, OGFOD2, PPP1CB, ADA, IFT172, TGFB3, EDN2, GRIN1, POMT2, BBC3, SPINT1, DISP1, CHRNE, AGTR2, DBNL, GNA11, MIER1, EFNA5, H6PD, XPO5, TUBGCP2, MRPS16, TBC1D10C, MADD, FKBP1B, DYNC2LI1, RUNX1, PSMD10, CBS, PDE6D, GPC6, ATP2B1, CD44, EDN1, PDHA1, CLSTN1, HLA-DQA1, HOXA1, LFNG, NLRP1, SMOC1, PKIA, SH2D2A, MMP1, SIX4, ARNT, IL22, TPH1, SLC26A6, PSMF1, ATP2C1, LPIN2, EGR3, PHF20, RNF13, SCNN1A, SOX4, IFT80, TRIO, DDR1, PIN1, SEMA7A, CCBE1, CARD11, VIL1, CDC73, PSMD12, SKIC2, B4GALT2, COL6A3, ERBB4, ATP6V0C, SGK3, UBA52, INPPL1, PIGO, NLGN1, SPINK5, RAB3A, POLR1D, RAD51C, PITX1, SPG21, STK3, ALDH1A2, MMP28, PKD2, INSIG2, SDCCAG8, PIGA, VPS53, GSPT1, SLC20A2, SHMT2, CACNG4, PVR, PPP3CC, RARRES2, PILRB, SNIP1, BCOR, TWIST2, PRKAG1, ZNF580, OGG1, ZNF503, LGALS9, PSMC2, HES5, FXR1, MN1, LIMA1, RRAS2, SLC8A3, POMT1, COL1A2, RBM10, PSMB2, ABCA1, XPR1, BRCA2, TPCN2, P4HB, ZMAT5, SLC39A12, MOCS1, PTK6, GAP43, FZD6, TMEM9, P4HA3, NRBP2, RAB5A, CCNY, DHODH, ENSA, DYNC2H1, IDS, FLCN, SMPD2, NEK8, AKT2, PLA2G2E, TAF12, TLR4, ZW10, PPOX, PPT1, SLC44A4, SNX1, DVL3, NOTCH2, GDF5, LAPTM5, LETM1, ZFP36, MMP14, RHBDD2, SMO, PLCD1, CEP57, MAOB, ACTN1, RCE1, FANCL, YTHDF2, HSD17B3, BCR, COL4A1, RTN4R, RRM2B, EDARADD, PIGL, SPTLC2, GOLGA2, SVIL, MEN1, WNK1, MAP3K5, AZU1, PSAT1, KIF25, HCCS, NOX4, SNAP25, EFNB2, PRKAG2, LCAT, SLC6A1, LACRT, TNNI3, VEGFA, CDC42SE1, IFT52, FARS2, PIK3CA, PHF6, DKC1, TNFAIP3, EGF, CENPM, ATP6V0A1, GPC4, IMPDH2, SIRT4, SLAMF1, CBLB, TNFRSF1B, MRPS26, CEP290, CLIP2, ALDH7A1, LGMN, LPP, CRIPT, UMPS, LDLR, HSD17B7, RBM8A, AIFM1, SFRP2, DGAT2, SLC13A2, GREM1, ACTG1, IGFBP4, PLXNA1, HOOK3, CD79A, PTPN6, RP1L1, KCNE1, POLG, TERT, RPS19, NUDT19, NDP, IL21, ESRRB, CNKSR2, ITGA2, IL1B, LIMK1, IBTK, PTPN22, HTRA2, PRELID1, PIK3C2B, CDK5RAP3, ECHS1, PTPN13, MRPL14, HSPD1, DPY19L2, OFD1, RPL39, CHRNA7, NAPB, VPS41, SEMA5B, HESX1, DLL1, COL2A1, TAF15, TCF4, DPEP2, ERCC1, TCOF1, WDR35, FTSJ1, KCTD13, PRDX1, STXBP1, SCN9A, P2RY12, ZNF141, RHOA, HYCC2, RPL23A, ADIPOR1, KLRK1, PSMC4, PSMD2, BMP2, PEX5, FAP, PRKDC, PPP1R15A, MAD2L2, BLM, GTSE1, HIP1R, MYH7, SLC39A14, PALM, APAF1, WNT6, GSTZ1, ALAD, TMEM63A, UFM1, CYCS, FOXK1, CNFN, ITGB4, BNC1, RAD54L, PCDHGB6, LIG4, FES, ZFYVE26, NEK1, MYBPC3, DNM3, LZTR1, COBL, LAMA5, CXCL9, NDFIP2, SERPINA1, MYL2, RDH11, XPC, ATAD3A, DKK1, ARID2, RB1CC1, CD34, GUCY2F, RPL30, MALT1, NRAS, EGFR, ALOX15B, IRF8, C18orf54, UBE2A, PRTN3, SNX10, PEX3, CHD4, MBTPS2, PDE6G, BMP6, CITED2, LEPR, CDC40, GALNT4, NTRK1, CENPH, SLC39A4, CAMTA1, CAMK4, NEK2, CENPO, FZD7, ISL1, CRISPLD2, NCBP1, FANCF, PURA, CCT6A, CACNA1E, SLC1A2, IFIH1, LBR, ARL2BP, MACF1, HLA-DQB1, CHN1, P2RX1, SMARCA2, BBS1, MAP2K2, HOXA4, FCGR2B, ZSWIM6, PPP3CA, SMC3, HCN1, AK5, STOML2, CAMK1, PLOD2, NUP37, SLC5A5, SENP5, MAP4K4, REEP6, PFN2, PRDX6, DDA1, RHOT1, PRDM1, CANT1, ERBB2, DECR2, PQBP1, GGA3, CLASP1, GOLGA4, DUSP22, TBX21, SMAD3, RPL26, SOS1, S100A10, PRKD2, ADSL, KPNB1, ADIPOQ, RGMA, NUMA1, SLC6A2, BCL6, HK2, SEMA4A, ALDH18A1, ARF1, SRP19, RPL26L1, MGAT1, PLAA, HCLS1, FKBP10, GDF15, FBN1, NFU1, IRAK1, ESPN, SMARCD1, STAT2, PSMB10, PPARD, RAD51, TCIRG1, RASSF2, IL21R, SIRT1, FIP1L1, NLGN3, IRF3, ANG, GBA1, USP27X, TLE3, FTO, CD74, VAPA, GLUD2, RAB9A, N4BP2, EXOC8, PAPSS1, ITK, NEO1, GNG3, PEX1, RP9, ONECUT1, PEX6, MEF2A, ITPKA, FGF2, ABCG1, IL1R1, IL12A, NGFR, RFWD3, EIF2B2, MSH3, MAGED2, SLC9A8, RAB11A, GPT2, TMOD4, ZC3H3, DNMT3B, CREB3L1, F8A3, ABCA5, UGDH, PCBD1, GALNS, IRF1, GNA14, RPS18, ADCY4, CAV1, MPV17, GTPBP6, COQ2, STS, ESPL1, HSPB1, ADAMTSL2, ATP6V1E1, PMM2, LAMA2, PTK2B, PIGY, COG7, MAP2K1, KIF1B, PNPT1, GLCE, MPI, PLCG2, STAT4, RERE, TRAK1, DDHD1, BAP1, PSMC6, FOXJ1, STRN3, WNT3, CHST3, RPL27, TFEB, NOX1, WDR73, CDH20, CXCL14, SEMA3F, SMARCE1, SLCO4C1, DYNC1H1, GSTM2, OASL, LGALS1, RHOG, F5, MSN, MAPK8, WNT11, MTM1, ACAA1, RPL18, CTNNB1, INPP5E, BANF1, RELN, NDE1, PTN, BMP5, ABCB11, SAR1B, WNT7A, EIF2B5, ECH1, INSIG1, PTPRS, SON, TSEN34, KRT16, BLTP1, SFPQ, LCE1B, PRC1, MYB, EFEMP2, EPHB3, MSH2, LRRTM3, PHEX, PEX14, DIP2A, MSTO1, DHX16, KRT17, NDUFA7, KCNJ8, CFHR1, RFXAP, NAT10, FLNA, DPH1, PRPF19, VAMP1, ALX3, VPS35, ACOX2, SLC4A5, PKD1L3, CDK8, MIF, TNFRSF4, SLC12A5, SHQ1, IL1RN, IGF1R, PSEN1, ARFIP2, MCM5, IRX3, PLOD3, FZD2, GNAT1, POLG2, L1CAM, NPHP1, TAP1, SCYL1, HTR3D, ATP13A2, RPGR, WWC1, NCF1, SHH, HDAC9, PRDM8, STARD13, HK1, ZBTB1, FSIP2, RILP, LMNB2, FASN, SERPINB5, TPR, GPX3, OR52B6, CNOT7, TULP3, MCM7, HMGCL, SFRP1, BLOC1S1, RYR2, GNAS, ABCG8, TP53BP1, TRAPPC4, PDPK1, INPP5D, RPL11, NGLY1, C12orf57, JMJD1C, HEG1, CASP8, ANAPC1, ZIC2, SDHA, LGALS3, NNMT, ITPR2, IGFBP2, EFTUD2, STX16, ARRB2, ALKBH1, FADD, ENPP1, PUS1, MAPKAP1, RPS7, MBD4, PLK4, TRPV2, PASK, EPHX2, CCL5, PPARG, CASK, HSP90B1, RAB23, HSPG2, NUP88, PIK3CB, DCC, HAPLN2, EIF2AK3, YY1AP1, NCR3, YY1, PHACTR1, MRPL44, ATP1B1, PSMA3, GLP1R, CALM1, VPS11, MED25, F13A1, G6PC3, CLEC4G, TRH, SLC6A18, NAGS, FGB, LBP, NSDHL, CORO1C, ESR1, IGF1, NOTCH1, VAMP8, SUMO3, HAP1, ETFDH, MPEG1, IL4R, ECE1, CHRNG, GPKOW, MKRN3, RPL10, RPL5, PSME2, AFF4, CD3E, CYP7A1, DNAH1, OXSR1, PRRT2, TTN, SNRK, SMAD2, COASY, CBFB, EPS8, MECR, ARHGEF2, GPR55, POP1, SLC39A6, DPM1, STK11, NOL3, GATA1, OR4C12, LIME1, ATP6V0E1, HIPK2, NODAL, FAM8A1, SCNN1B, ZC3H11A, RAB34, DUSP7, ATP6V1A, NIPBL, MYO1C, NRBP1, PARP14, FGFR3, CBL, KISS1R, SCO2, NECAP1, PDGFRB, INPP5F, FDFT1, ITGAV, COL5A1, IRS1, NF2, APC, TFRC, CD46, CYP4F12, FBXL4, PAFAH1B1, ASCL1, CACNA1H, GNB3, PPP2R1A, TGFBR1, MRPL34, ZDHHC12, SPSB1, APEX1, FBXO31, SLC7A5, GNAO1, CACNG6, NID1, CPLX1, EIF2AK4, HINT1, PLA2G2D, RPS24, SNX25, PCK2, TSC1, LEF1, STXBP3, ALOX15, LIPT1, EGR2, NR0B1, SNX5, HSPA8, METTL2A, RAP2B, SLC26A5, LMOD3, LILRA5, AGXT, USH1G, ARID1A, NGB, NSUN2, TYROBP, CDH2, NEUROD2, C1QBP, AHNAK, ICAM1, GBA2, TLR2, ENTPD6, MRPL24, ITCH, ATP11B, CBR3, NADSYN1, KIF20A, SIL1, SLC39A8, PRKCG, BCL11B, IL4, PDE4B, NPTN, ANK3, RPS26, SPP1, PLXND1, PTAFR, SREBF1, UCN, DERL2, HIF1AN, SDCBP, HKDC1, LMX1B, DHCR24, RASGRP1, BTBD10, OPRD1, GNPAT, SEMA4G, TRAF7, ACTN4, HHEX, RRAS, CD83, PSMD3, PEX16, NCOR1, KLHL22, MORC2, MAGEL2, SUMO2, GLRA1, MYOZ1, PML, GPR101, SEMA3A, SMS, SCN10A, ACO1, GABRA2, FPGS, TFIP11, RGS4, THOC3, PKD1, SLC30A3, PDE1B, ABHD5, NEBL, SRP54, DAXX, HLA-G, SOD1, EHMT1, PHGDH, SMARCC2, KRAS, OR1J1, RPS6KB2, RAC1, EPHA4, DNMBP, PMS1, TMEM70, MAML3, WNT2, POLR3A, MYCN, CCDC47, PTPN11, ZC3H12A, GAS6, SCO1, STYK1, DEFB103A, MTHFD1, CCND2, KLF10, ANGPT1, LMNA, PDGFRA, OR56B4, MCOLN2, MYH3, SERPINB9, VPS4A, TUBGCP6, NDUFV1, STEEP1, DNASE1L3, PRKCA, GMPS, SLC25A11, BMP7, CYC1, IL2RB, MYOCD, SLC9A7, ELF2, ALG11, ZCWPW1, MAK, PRDX2, CNOT3, KYNU, GMIP, UBE2S, PSMD4, SRC, ALDOA, PIAS4, CLCF1, RASA1, ST3GAL4, FUS, CRB1, FGA, PPARA, NCSTN, PDGFD, AAAS, BTRC, TERF2, SRGAP2, GLI3, ELAVL1, NCOA3, MBD5, TBC1D9B, DMAP1, PTDSS1, RFX5, OR6C6, OPRM1, DHX37, PRMT7, AKR1C3, PPHLN1, NTNG1, MLX, MYO5A, CLCN5, PSMA6, HOXD11, PSMD11, MCCC1, GLA, ACAD11, PLEK2, STAT5B, TREM2, PLK1, SLC16A5, SOCS5, FBXW11, NDFIP1, TLK2, UBIAD1, FGD4, B2M, SMAD4, MKKS, RPA3, FH, ANXA1, MYOD1, RNF2, GZMB, HADHA, BMPR1A, FRAS1, MRPL40, IFNG, MRPS33, CYP19A1, ATP1B3, SLC25A22, SNCA, EPB41L1, YTHDF3, ACTL6B, IQSEC2, GNRH1, WRN, MCM2, PARL, HDAC4, RAP1A, ATP2B4, CCR2, CPAP, DCX, RIMS2, KIF1C, PTCD2, NHLH2, PSMC5, TRPM6, EMP2, CNTNAP3, PNKD, CEACAM1, RALB, FBXO9, TUBB, SDHD, APTX, LYN, PIGS, PHACTR4, RAD1, DUOX1, TGFB1, HEY2, GBF1, GCG, COTL1, TIPRL, CDC6, NDUFAF1, SAV1, NLE1, ANTXR1, THUMPD2, EED, HDAC2, JAM3, PTEN, SLC6A8, PRKAR1A, CSRP1, CACNG8, ZNF513, SERPINB1, TBX15, SCN5A, GMNN, USP9Y, SMAD7, BIN1, SMARCA4, SKI, FXYD3, ABCC1, CAPN3, AVP, CALM2, ERCC5, FANCE, ISG15, LARP7, SAMD4A, TIMELESS, CRTAM, FASLG, UBB, CNTNAP1, COLQ, GPS2, CD1C, HMGB2, ZDHHC7, ATP7A, SMPD3, PSMB5, COMT, RHOB, CCRL2, OAZ1, TIAM1, CYP17A1, INS, RUNX2, C1S, ICOS, AMN, EP300, TNPO3, HGD, FBXO11, TRIM58, COQ7, GP1BB, PDK3, CCDC8, GABRD, CLASP2, CPT2, SUSD2, RAB3GAP1, MT1G, MAP1A, IMPA2, LAT, STEAP3, FANCD2, ALB, PPAT, MTA2, OPA1, GTF2A2, STAT1, ELOVL5, PAK2, WDR19, TNR, FHL3, IL1RAP, LRP5, AMACR, GABRA5, OPN1MW, RPUSD2, CAT, RAB26, EPB41L5, DLST, ITGB3, PCTP, PER2, SLITRK3, MYO9A, PPIA, ERCC8, KIAA0586, VAMP2, PDE4D, LARP1, MAP2K6, CD96, MAB21L2, WDR5B, PANK2, PLXNB2, SMARCC1, SYK, KRT10, CCS, HIVEP2, MOAP1, PIK3C2A, NDUFA1, PECAM1, UQCRC1, ATP1A1, TPX2, PTPN2, DNM2, ITPR3, EIF2AK2, TNFRSF13C, PCSK6, TFAP2A, ABHD6, AHI1, FCHSD1, MFNG, NFASC, GFRA3, TNXB, LRP6, FSD1, PSD, PSMD7, DNAJC3, MEF2C, ABCD2, ST8SIA4, FGF13, IL18RAP, SPHK1, MDM2, SLC6A13, TEK, KCNK9, MATR3, PSMD1, CHAT, ENO1, CD36, TMEM107, LNPEP, AIF1, TWIST1, DCHS1, DPAGT1, RPS17, PROK2, SUMO4, WAC, GNG2, POT1, TRAF3IP2, POLR2J, IFNA13, TLN2, NOG, LRCH1, GATA4, IGHMBP2, MUC1, IL6, OPN3, TBC1D9, PRKCE, COG5, IRF6, POMGNT1, CENPE, CHD7, BUB3, NNT, PKN2, CYP2S1, CDA, NUP155, HUWE1, THBS1, LY96, SMURF1, PTPN14, MMP2, RAB14, GFRA4, SLC8A1, B3GAT3, CYB5R3, SBF2, HDAC1, CDC25C, P2RX2, PAK1, KCNA1, AKT1, RICTOR, PHB1, SQSTM1, PKLR, YIF1B, GATA3, INA, TFG, EXOSC3, CUL5, NUP205, TPM2, ACTN2, ELMO2, ERC1, CHRM3, MBNL1, RYR1, AIP, C9orf72, NSUN3, UBE2B, ITPKB, GGA2, FAT4, ATP2A2, PARD6B, PPP3CB, EPHA3, AXL, IMPG2, PA2G4, TAB3, MTNR1B, IAPP, MUSK, BIRC2, USP45, JUP, COX15, FLI1, RAB11FIP5, RPL8, PTPN3, NFIX, RNF6, PELP1, PTPRJ, MVK, HRAS, STIM1, IER3IP1, MAP6D1, SAMD9, BOLA3, IRS2, ATP6V0D1, TNFSF4, NCK2, RNF113A, PPP2CA, CDT1, GSK3A, SIPA1L1, GATA2, DDHD2, ABL2, TNFSF18, PPP1R13B, GK, TNNT2, RECQL5, SLC7A3, ABCG5, WAS, LRRC32, ADNP, SYP, NEFL, ABCB1, ZDHHC8, SOX10, DHDDS, PRNP, ARHGEF10, CCL2, TBC1D20, PIK3R2, RPS10, VCAM1, HS6ST1, PPM1A, SYT3, PDGFB, TRPS1, RAB3B, MEGF8, MAP1B, CDK5R1, KCNN2

Column: 12920_2022_1306_MOESM3_ESM.xlsx-GO_gene_sets_used_in_the_GSEA-Unnamed_89
Caption: Additional file 3. GO and KEGG gene sets used in the GSEA
Genes (1478): ARL6IP1, TRAIP, PKD2L1, DCTN5, DMXL2, PUS1, SCN1B, ATP6V1E2, PGAP1, CD19, ZYX, SLC9A1, NDUFA8, NCR3, TBCE, NPM1, VIL1, SMARCAL1, CEACAM1, VPS11, KCNAB2, PIGV, SPAST, GMNN, ASPH, CDH2, TNFRSF10A, RNF31, CSPP1, SULT1A4, TRAF7, LAMB2, HIVEP1, TSEN2, TMEM70, EVC2, COL11A2, SYK, RAB21, MYBPC3, CNKSR2, PDK2, NANOS2, MKKS, SPINK9, WDR45, HMGA2, FBXO6, TRIO, RHOBTB2, GUCA1B, TRPV6, MAP1A, OPN3, GPKOW, TNFSF4, CCR1, SLC25A1, HSP90AB1, SOCS2, FTO, NTRK1, ZSWIM6, TIMM8A, ABCG8, CTSC, SPN, RNF113A, DCPS, NUP133, TBP, WDR59, SOX4, VAX2, RBM8A, IVD, GPR35, ERCC4, TRAF3IP2, UBB, MLKL, RDH5, BMPR2, IRAK4, ASGR1, PDK4, WNT7B, PPARG, LMBRD1, HGF, PPP3CA, CNP, SIPA1L1, APAF1, CCR2, THBS3, PRTN3, RNF6, L1CAM, ECHS1, ADAM17, TSC2, HK1, RNASEH1, TBL1XR1, ACTB, EFEMP2, TESC, SMC3, FANCG, BSG, CLN3, ZYG11B, WNT11, GABRA6, AOAH, RRAGD, PSMB9, KHK, IFT57, GAL, TOP2B, SNX2, HDLBP, TBC1D24, SOD1, SLC45A3, SAMHD1, HDAC4, SH2D1A, HCN1, RYR1, TUBB2B, LEMD3, SETD1A, BBS2, IFT88, TNFSF15, ANAPC1, TNFRSF21, GPD1L, ERCC2, ACSM3, SLC6A4, LGALS3, RUNX1, PPP3CB, ESPN, NXN, YWHAE, MYH3, NDUFB10, IGLL1, RCC2, IRS2, MARK2, SDHA, IGFBP5, CCND2, GRIN2A, ACADS, SPO11, MSRB2, MINK1, OFD1, DLX4, RNASEL, RAD51, PTGER4, ALDH3A2, APOA1, CHRNA7, NR4A2, TIMM13, ITGAM, CASP1, TRMU, PRG2, GP1BA, ATP6V1B1, BAX, NEDD9, EPB41L5, DCHS1, TKTL1, PSMC5, CERKL, HOXA5, GAS2L2, MAN1B1, ELMO2, POU2AF1, MRPL45, WIPF1, HMGB1, TUBB2A, GNB4, GLUD1, BMP2, EP300, NF1, JAG1, SQSTM1, CUL4B, C5AR1, ATP1B2, KIF7, DYNC2H1, PTPN23, CRKL, MRPL41, HOXA9, PEPD, CALM2, PTPRF, NR1H4, CADPS, NTNG1, UNC13D, PPP1CB, IDS, MAPT, EGR3, ANXA9, VPS4A, EVX1, PSMD11, TBX20, ICAM1, FKBP1A, JMJD1C, AURKA, MACF1, ENPP1, PKD2, MRAS, HPRT1, IL2RA, CYP11B2, SERPINE2, IL33R, ITGA3, TNFRSF1A, NFKBIZ, ISL1, STXBP1, NIPBL, DDX59, ABHD5, HCCS, PDGFRL, PORCN, RFX5, FLNB, MCM6, TDRD7, PRDM1, FOXF1, UPF3B, ANK3, PDHA1, PEX7, RAC1, TNKS, HBA1, MAP2K1, ATP6V1C1, ENY2, SMARCD1, KIF1B, IVL, ATP6AP1, KCND3, GUCY2D, STAT2, DLST, RAC2, FGL1, RNF13, PTPN1, SLC35A2, RPS25, FOXH1, ELN, SCMH1, SIL1, TSN, EDA, GPR68, FIBP, LRRC8A, PCCB, SIRT1, ANKRD27, FZD2, SERPINB6, CD34, DHRS3, TLE6, LRP5, RPS9, OPRK1, APOC1, PEX14, OTX2, TGDS, TCIRG1, SMAD4, INHBB, RUFY3, KALRN, HOXA7, SMO, CDC42, CLSTN2, BAZ1B, HLA-A, ACHE, HCLS1, SLC35B2, HK3, EFNB1, ADSL, RPS19, COL4A1, PIK3C3, PSEN1, MTRF1, RET, AGRN, MAPK8IP2, SEMA4C, PIK3R1, BICD1, SLC7A5, HSDL2, FKRP, CD9, CLDN1, PIGY, P2RX4, SUMF1, SLC18A2, UBE3B, WTAP, GSK3B, FGFR3, SMAD3, PLCD1, TTC8, NPLOC4, DHX16, DYM, DNAH8, GNA14, TNFRSF1B, GABRA4, CDKL5, FGF19, GHRL, OBSL1, POU4F1, PTPRK, PRKD2, MCM2, MGRN1, PPM1A, PRKD3, GCSH, GNAQ, COG5, SOS1, JAK2, FGR, SEC24D, SORD, IRF4, POLDIP3, RRM2B, AHR, RPL41, NHS, MYH6, DISC1, LMNA, POM121, DPF2, RXRA, PRKAG2, LIMK1, MDM2, PI3, PEX6, PGAM4, SP1, BRIP1, ANGPT1, SFTPB, MPO, AVPR1A, PCCA, SLC25A24, PLAU, PRICKLE1, PSMB10, MYSM1, SGPL1, MN1, CEP70, CHMP5, RIC8A, WNK2, LRSAM1, STYXL1, TAP2, TNF, DOT1L, KCNE1, ARL6IP6, IBTK, PARD3, MTR, BMPR1A, TNFRSF13C, IL23A, FBXL12, ACOX1, IL12RB1, GNE, ZNF365, KCTD1, ITGB3, POFUT1, FSCN1, EGR2, ATP7B, ODC1, WDR73, PRKCE, SPARC, FBXW11, RTN4RL2, XBP1, ZNF304, ITCH, RAB3IL1, PRPF19, LY6G6D, SLC30A4, MDM4, COPZ2, DACT1, KRT17, HP, PTPRN, SYMPK, HSPA14, GPS1, SNRPB, MED25, ATXN2, GJB1, RHEB, ETF1, ACTG1, SUV39H1, NEK1, ATRN, KIFC2, TRPC1, CPSF3, CASQ1, PQBP1, MSN, RPL24, CNOT2, BLOC1S2, GZMK, IL33, TRPS1, MEOX1, PROK2, HES2, PJA2, MTMR4, LINS1, FCN1, TREX1, NUDCD3, TAF1A, ARHGAP4, STAC3, MYOC, NKX3-1, SRI, COX8A, PKD2L2, PTN, MAPK9, ADIPOR2, RFXAP, DCC, EIF2B2, SPRED1, POMT1, UQCRFS1, TRIM39, MORC2, XRN2, NDUFS8, MINPP1, HINT1, VPS18, PGM5, CHEK2, PIK3CD, MYLK2, LGALS9, ATM, CENPE, ALAS2, EIF2S2, RAB18, ZNF513, ITPR3, UGDH, FOS, ACAA1, CCL7, APEX1, NPHP3, SLC25A23, FCER1G, PLCL2, MRPL3, EFTUD2, CRLF2, TRIM8, PLN, RPL10, MMP19, YIPF3, HSD17B12, IL18RAP, NEUROD2, ATP13A2, SERPINE1, CD36, ZCWPW1, CD80, HIP1R, USP7, PIK3C2B, KCNAB3, CAPG, PTGDS, DUSP11, SHANK3, DDX19A, DHX30, DPYD, DMPK, PML, DNAH5, BCL11A, RYR2, UBE2T, RHOBTB3, AHI1, COASY, ZBTB34, LRP12, ATP10A, ITSN1, SORL1, AIP, LMO3, FREM2, RPL27A, SWAP70, E2F1, PDE8B, RAP1B, KIT, CDC6, DCXR, GNAT2, GMPPB, HDAC2, MCM3, YOD1, IPO4, GPC4, RHOA, CCNK, PSMC6, EPM2AIP1, MTFMT, INPP5F, XPA, ALOX15, SLC29A1, IL6R, MBD2, PPARD, ALG11, TBC1D9B, EXOC8, DOCK8, CTNNBIP1, RNF139, LIF, EPHB2, PLXNB2, HTR2A, ACY1, NLGN3, LHX1, IDH2, STH, PRDX1, EIF4E, MAP2K7, PIAS1, TACSTD2, BRCA2, TARDBP, KLF15, UVRAG, MUSK, TMEM14C, RELA, RB1, LGMN, BCL11B, ADA, PSMD2, DNAJB14, TRPV2, SMAD7, PCYT1A, DALRD3, HOXA2, MECP2, HCRT, REEP6, OR56B1, RALB, LIPA, GHSR, ALDOA, ATP6V1E1, RARG, POLE, SYP, NBN, RAB3GAP1, SIM1, IL10RB, TNIP2, XPC, MS4A1, LCE1F, PMP22, WDFY3, SLC25A11, KLHL15, MRPL38, CAPN1, RAB4A, GALC, CXCL14, SHH, DDX6, EIF2S3, THOC5, RALY, MEF2C, INPP5E, CEP57, RELN, ZCCHC8, CTNNA2, AIF1, BLM, POLH, SEMA4A, FGF13, LMO2, OSTF1, AGXT, MT1H, B3GALNT2, FGFR4, SLC38A1, MGAT2, SERPINA1, SLC22A6, NDUFV2, RANBP17, NEK3, TREM2, ARFGAP3, POLG, BBS9, IMPDH1, PRKCH, DBNL, FDFT1, FGF23, WWC1, PPARA, EXOC1, CENPO, TYMS, GATA3, NR2F2, HLA-DRA, TMEM43, FCGR2B, NDUFA1, SVIL, OR2Z1, CD247, SLC8A2, RPE, CALM3, GLI3, GRB10, MRPS27, RACGAP1, WDR19, DUSP8, PSMD5, VEGFA, TPM3, PCSK4, EPOR, MRPL32, PLOD1, NUB1, SMS, RAF1, SATB2, DPEP3, BMP2K, TMEM126B, PPID, PIK3R2, POLA1, ARMC1, MAPK1, OR6F1, SCPEP1, SLAMF8, CAPZB, CYP8B1, CHCHD2, SLC8A3, GLB1, MGAT1, DHX37, PFKFB2, VHL, TMOD3, PHLDA2, DUSP21, NUP93, KCNJ5, HSPA1L, ITPA, EDNRB, C6orf89, CIITA, STAT5B, DYNC1H1, ALB, VAMP4, PLS1, EGR1, SLC2A3, SULT1B1, EIF2AK3, ENTPD3, DLG3, TCF15, MRPS24, PDIA4, NGLY1, MRPS2, RAD23B, ATP1A3, NOL6, LTBP4, PDXK, PRKCZ, EPHA3, VPS13A, HLA-B, ELOVL2, PLA2G2D, SFRP1, PRKCD, RHOC, IGF1R, MAT2A, G6PD, RCHY1, CAV3, AGL, TF, FGF9, BRMS1, CLIP1, CLCN4, PLK1, ING3, MMP14, CAPN3, SLC16A6, ETS1, SLC10A7, DNMT3A, CAV1, KPNA2, ITGA2, COL10A1, TMSB4X, TGM2, HUWE1, CYB5R2, IMP3, GLRX2, CDC73, TICAM2, FANCC, PTPN6, ZDHHC6, GBA1, RIF1, SNPH, NOS1, TLR4, MYB, PLOD3, PKIB, PSMB3, DDHD1, MATR3, DTL, NDFIP1, IFT54, FAHD2A, FUS, AGPAT2, ERCC3, GPR84, LMNB2, TRIAP1, QDPR, TUBB3, YME1L1, HRAS, CARD11, WNT7A, LAMP1, GDF1, VAMP3, ITM2B, MTMR9, ACE2, POLR3A, PEX19, TPCN2, GAPVD1, SEMA3A, RAB23, POLR2K, CHD4, SYNE1, ERN1, PSMA4, SESN1, IFT80, SRY, PSMD3, TRAF2, GFI1, UAP1L1, ACSL4, ARID2, TSC1, TP53, PHLDB1, CHRNG, REG4, FBXO11, RFWD3, CRTC2, JPH2, COL18A1, PNPLA4, MBTPS2, GORASP2, CLCN7, ARHGAP21, SLC9A8, TNFRSF4, CBR1, SLC33A1, EIF2AK2, TLR7, MBD5, MOV10, PLCB4, HOXD13, CAD, ANXA1, RASGRP1, SBF1, SEMA5A, LZTR1, CHRNE, AZU1, NUP85, MAOB, UBQLN4, IFT52, COL13A1, DOCK7, REL, PIGB, ANG, SLC39A14, FHL1, ISG20, SPI1, GLA, PKP4, ATP6V0A2, STARD3NL, RAB1A, CRB3, GPC5, COQ7, PBXIP1, LPIN2, SNX10, CPT2, ISCU, LAMA2, UNC5B, SDCBP, TBC1D23, EMD, PAX8, ATP6AP2, BMP7, NARS2, ACOX3, DNAJA3, PLAC8, DNAJB13, TCF20, RPS11, SERPING1, ST3GAL3, HYAL3, CHST3, TBC1D10C, RPL11, MAP1B, POLR1C, CXCL10, FURIN, TAL1, CCNB1, PAFAH1B1, MUC20, TLR3, POLR3GL, EHD4, AIPL1, EBP, AUH, SAR1B, PNPLA2, NNT, C3, EIF2B5, SOX8, MSH4, RNF170, MTMR10, SOD2, RUNX2, ERCC1, CSRP2, FAT4, PAK3, FGF21, RHOB, DLL1, SCARB1, CFB, IRF6, MAP3K7, RPUSD2, PICK1, PHYH, DVL3, PLEKHF1, OXTR, NRIP1, CLEC4G, GANAB, NRP1, CLDN18, MCOLN1, JAK3, TDP1, BUB3, DYSF, PPFIA4, RGL2, TRPC5, SEC61A1, TWIST1, MAF, RGR, PPP1R10, PSMD4, FGF2, C4A, FOXC1, TK2, MCPH1, YBX1, BRD4, TWIST2, CYP2U1, PINK1, NR3C2, ARFIP2, SLC28A1, GNRH1, TMCO1, SFRP2, FLNA, PYCARD, TBC1D20, NFIX, PIGL, LTBR, MTMR6, PKHD1, SMPD1, KIF5B, CKAP5, TTN, SCN3A, CFHR1, SDHC, PHKG2, CALR, ALKBH8, KIF22, TGIF1, FGF1, IFNGR1, CCNF, SMARCA2, EXT2, SIRT7, RYR3, AP3B2, SIN3A, RAB13, XRN1, EED, FANCD2, ABHD13, CLN8, TMEM102, PTPRA, CD74, MBIP, ATP11B, COL5A1, USP8, FUT8, DCTN1, ACSBG1, ACD, SCD5, PSMB6, APLN, PRKACA, IRF2BP2, LDLR, NUP155, STC1, CTDP1, FGB, NR0B1, THBS1, SLIT2, NTSR1, LIPT1, ALG14, FTSJ1, TNFRSF14, IL6, TKT, NDUFB11, KCNN3, STARD8, SLC25A22, PTCH2, CACYBP, MTHFR, ZFYVE1, EME2, IL2RG, NELL1, RPL13A, STX1A, CFL2, SETBP1, NDUFS7, PDHB, ARL2BP, PITX2, SREBF2, PIGT, PMS1, TRIP13, STAT4, DSC2, AK1, NPC1L1, RDX, RPL27, WAC, COG7, VDAC1, KDR, MYC, BTNL2, KCNQ1, RPS6KB1, TTK, DKC1, MPL, EPHB4, PLXNB1, GPX4, SLC27A1, CNOT10, SLC22A5, B3GAT3, ZBTB20, F2R, CHRM3, AHCY, WNT2B, SKIC2, DGUOK, WDR35, RPS6KA4, ABCA7, NSUN2, EPS8, SMARCC2, ZNF335, GMFG, SLC35D1, SMARCA1, MEGF8, SPRY4, SLC5A5, ACVR1, IMMP1L, HMGA1, CA2, GGA3, SH3YL1, EVL, GNAI1, CTLA4, SLA2, THOC2, UBE2V2, RFXANK, VAMP1, PAX2, LAT, PRKAG3, CASP2, SERPINB8, CCDC47, SP100, EVC, KCNG1, PSMD8, SLC6A9, ATAD3A, ARL5C, IFT172, SRP54, BIRC3, INPP1, PSMD12, ING2, SMARCA5, OAS2, STAT3, CASP3, STAT1, RIPK2, GLUL, GCM2, FLOT2, RAD9A, DDX47, ABCA2, ERCC5, CLASP1, ATP7A, PSAP, POMC, RPL30, GYG1, RAB38, TNIK, PSMC3, ERCC8, COMT, HLCS, SEC63, SLC1A5, TBC1D9, GAA, ITGAX, MCM10, WNT1, KCNJ9, ARRB1, ATRX, NOVA1, SEC24C, DAG1, POMGNT1, TOMM7, STK4, BAIAP3, LETM1, ZFP36L2, CDC42SE2, CIDEB, CSTF2T, RAB14, PPP2CB, RAB11A, PTPN2, PTX3, MUC1, DRC2, IL17RC, LBR, PSMC3IP, RTN4, CD46, PRKAR1A, CEP290, PDZK1, PCDHGB3, PPIB, SLC16A4, GRIA3, YY1, PAK1, BRCA1, SEMA7A, BRAF, STRN, GALNT11, NOTCH2, TSLIG1, GRB2, IRX1, NPPC, SYNE2, DVL1, SLC30A10, HIPK2, MR1, ITGB1BP1, MOCS3, NPEPL1, APP, KIF9, IRS1, DNAI2, CD40, C9orf72, PLA2G2A, MTBP, MFAP5, BAG4, GNL2, TUFT1, TCN2, SMPD3, PYCR1, SH3TC2, INTS1, KCNB1, CD1D, KISS1R, TGFB1, NOTCH1, HIF1A, IRAK1, HMOX1, JUP, ERBB3, AAAS, CDC16, JAM3, NCK1, GATA2, SLC6A1, AQP1, FBXW8, TRPV4, ANKRD11, CDC14B, ADIPOQ, IGFBP6, VAC14, CFTR, TPK1, NCF2, IL18R1, BTK, TBX3, CHST11, DNAJB2, GYPC, PIN1, TJP2, NDUFS3, BTBD1, GK2, VEGFB, HDAC8, TP53RK, KIF20A, CCDC3, ENTPD7, PURA, FBN2, IDE, MED12, PGK1, LMOD1, TAF1, MMRN1, AMHR2, DOC2B, MVK, POLG2, TOE1, DPY19L4, CTNNBL1, NPHP4, ATF4, EZH2, GCDH, GPX7, LDLRAP1, ATG5, MKRN3, SLC6A6, SMN1, MAFB, CAV2, IARS2, RPL12, RPL22, NOX4, GPRASP3, LGALS4, FBF1, STAR, PTPN22, EDN1, DYRK1A, CDK5R1, WNT16, OR8D1, PPP3CC, ACTN2, CD244, RPS27, CNTNAP2, HSPG2, TGIF2, OVGP1, TLR5, PTEN, IGF1, AKT1, TMEM176B, NMT1, RPL9, GTF2B, TDG, SPATA7, ALOX12, HSP90AA1, ABL1, PTPN11, OPA1, PSEN2, C1QBP, HLA-DQA2, HSPB3, LAMA5, NFKB1, WIPI2, DLGAP2, BCORL1, SYNJ2BP, HSPE1, PRDX2, UBTF, CNOT4, FGFRL1, PPT1, CRLF1, ENG, MTNR1B, NODAL, RGS10, PIK3CA, CREBBP, MAPRE1, TYROBP, SYNJ1, SMAD5, NCOR2, ELOVL6, IFNA14, PTPRS, GNA12, WRN, CITED2, PLCG1, HNF4A, FBXO33, TOR1A, RNF152, PDXP, GAS6, IDUA, PSMD10, RGL1, TGFBR2, GRK1, BCL6, IFNAR1, GABRG2, GK, POMT2, BMF, TTLL5
